Paper: PMC4868685
Gene lists read by software from the paper's tables and supplementary files (Rummagene). Names were converted to human gene symbols, whatever the organism studied; row order is not kept.

Column: oncotarget-07-5273-s003.xlsx-IOR-OS15-Supplementary_Table_S2_Overview_of_all_fusion_transcripts_identified_in_RNA-seq_data_of_11_osteosarcoma_cell_lines
Caption: filtering, varying from a few candidates to more than a hundred fusions per sample (**Supplementary Table S2**)
Genes (42): ACTB, ALKBH5, AMPD3, BZW2, CDC5L, COL1A1, COL1A2, CREB3L1, DHFR, EEF1A1, EEF2, EIF2S1, FSCN1, FUCA2, FUS, GAPDH, GCC2, GNAS, HMGN2, HSP90AB1, LZTS2, MAML3, MMP14, NRIP1, NUMB, PCBD2, PDZRN4, PLXNA2, PMP22, PPIA, PTMA, RAI1, RALGAPA1, RGPD2, RPL14, RPL8, RUNX1, SCO1, SRRM2, TP53, TUBA1B, VIM

Column: oncotarget-07-5273-s003.xlsx-IOR-OS15-Unnamed_3
Caption: filtering, varying from a few candidates to more than a hundred fusions per sample (**Supplementary Table S2**)
Genes (65): ANXA2, BAZ1A, BTBD9, CAPNS1, CCDC73, CCND1, CFL1, CLIC5, COL1A1, COL1A2, COL5A1, DHFR, EDC4, EEF1A1, EEF1D, EIF5A, ELOVL5, FLNA, FTH1, GNAS, HDGF, HNRNPA1, HNRNPA2B1, HNRNPUL1, HSP90AB1, IGF2, LGMN, MARCKSL1, MDK, MMP14, MRPL39, MXRA8, NUCKS1, OLFML3, P4HB, PABPC1, PCOLCE, PKM, PLXNA2, PPARD, PPIA, PTMA, RAC1, RBM25, RBM39, RPL8, RPS14, RPS24, RTN1, RUNX1, SLC25A6, SND1, SRSF3, TGM4, TNRC18, TPT1, TUBA1B, TUBA1C, TXNDC5, UBA52, UQCRB, VIM, WWTR1, YME1L1, ZFAND3

Column: oncotarget-07-5273-s003.xlsx-IOR-OS18-Fusion_transcripts_identified_in_RNA-seq_data_ofosteosarcoma_cell_line_IOR_OS18
Caption: filtering, varying from a few candidates to more than a hundred fusions per sample (**Supplementary Table S2**)
Genes (35): ACTB, ANXA2, BGN, COL1A1, COL1A2, COL5A1, COL6A3, EEF1A1, EIF2AK4, FLNA, FTH1, GAPDH, HAUS7, IFFO1, INTS14, ITGA11, KCNMA1, LIN37, MYH9, NDUFB10, NFIX, OXR1, PCBD2, PDZRN4, PTMS, RAB7A, SLC25A6, SPARC, SRP19, SRRM2, STAMBPL1, SYN3, TGFBI, TNRC18, ZNF141

Column: oncotarget-07-5273-s003.xlsx-IOR-OS18-Unnamed_3
Caption: filtering, varying from a few candidates to more than a hundred fusions per sample (**Supplementary Table S2**)
Genes (66): ACTA2, ACTB, ACTG1, ACTN4, ANXA2, ATN1, ATP5F1B, BGN, BLOC1S5, CALM2, CALR, CLASP1, COL1A1, COL1A2, COL3A1, COL6A1, COL6A2, COL6A3, CTSD, EEF1A1, EEF1D, EEF2, EFEMP1, ELOF1, FLNA, FN1, FSCN1, FSTL1, GGA2, GLYR1, GPRC5A, HDLBP, HLA-C, HLA-G, HMGB3, HNRNPA2B1, HSP90B1, IGFBP4, LGALS1, LHFPL6, LSM14A, MT2A, MYH9, NACC1, NBR1, NCDN, OLR1, PABPC1, PARN, PKM, PTP4A2, RHOC, SERPINH1, SLC1A5, SPARC, SRRM2, TAGLN2, TGFBI, TP53I11, TPM2, TRIOBP, TUBA1C, U2AF2, UBA52, VIM, YBX1

Column: oncotarget-07-5273-s003.xlsx-IOR-OS10-Fusion_transcripts_identified_in_RNA-seq_data_of_osteosarcoma_cell_line_IOR_OS10
Caption: filtering, varying from a few candidates to more than a hundred fusions per sample (**Supplementary Table S2**)
Genes (8): BAIAP2L1, GNAS, JPT1, NBR1, SAMD12, TIGD5, TMEM158, TRIOBP

Column: oncotarget-07-5273-s003.xlsx-IOR-OS10-Unnamed_3
Caption: filtering, varying from a few candidates to more than a hundred fusions per sample (**Supplementary Table S2**)
Genes (10): BHLHE40, EIF5A, HS3ST3B1, MAB21L4, RAB33A, RNF215, SIX5, TNRC18, TWIST1, TXNDC5

Column: oncotarget-07-5273-s003.xlsx-IOR-SARG-Fusion_transcripts_identified_in_RNA-seq_data_of_osteosrcoma_cell_line_IOR_SARG
Caption: filtering, varying from a few candidates to more than a hundred fusions per sample (**Supplementary Table S2**)
Genes (22): ANKRD27, CAPNS1, EEF1A1, EIF5A, FNDC3B, GNAS, LSM14A, LSR, MICU3, NBPF15, NOL3, OS9, PCBD2, PRKCSH, PTBP1, PXDNL, RAB24, SDHAF2, TMEM135, USF2, VIM, ZKSCAN7

Column: oncotarget-07-5273-s003.xlsx-IOR-SARG-Unnamed_3
Caption: filtering, varying from a few candidates to more than a hundred fusions per sample (**Supplementary Table S2**)
Genes (26): ABHD12B, ALKAL1, ASAH1, CAPNS1, DDOST, EIF5A, ELOF1, FGFR1, FTH1, GNAS, HNRNPA1, MACROD1, MIDN, POU3F3, PRCP, PXDNL, RAD23A, RPL14, RPS17, RUNX2, SRRM2, TNRC18, TWIST1, UBTF, VIM, WIZ

Column: oncotarget-07-5273-s003.xlsx-IOR-MOS-Fusion_transcripts_identified_in_RNA-seq_data_of_osteosarcoma_cell_line_IOR_MOS
Caption: filtering, varying from a few candidates to more than a hundred fusions per sample (**Supplementary Table S2**)
Genes (5): EIF5A, LSAMP, PDZRN4, PHC3, SRRM2

Column: oncotarget-07-5273-s003.xlsx-IOR-MOS-Unnamed_3
Caption: filtering, varying from a few candidates to more than a hundred fusions per sample (**Supplementary Table S2**)
Genes (5): CCND1, NAALADL2, NPM1, PKM, TMEM158

Column: oncotarget-07-5273-s003.xlsx-KPD-Fusion_transcripts_identified_in_RNA-seq_data_of_osteosarcoma_cell_line_KPD
Caption: filtering, varying from a few candidates to more than a hundred fusions per sample (**Supplementary Table S2**)
Genes (27): ARHGAP9, BICD1, BRD2, CALR, COL1A1, DCAF10, ETV7, FTH1, GCLC, GNAS, INTS4, LAMP1, MANF, MED20, OS9, PCBD2, PDIA4, RAB24, RASSF8, SLC25A6, SLCO5A1, SMARCC2, SRRM2, THRAP3, TNRC18, TP53, ZFYVE9

Column: oncotarget-07-5273-s003.xlsx-KPD-Unnamed_3
Caption: filtering, varying from a few candidates to more than a hundred fusions per sample (**Supplementary Table S2**)
Genes (41): ADNP2, ATP6V1G2, BAIAP2, BRD2, CAPNS1, CDK11A, COL1A1, COPS6, COQ10A, CS, ELOF1, FTH1, FUS, GNAS, GOLGA2, GTF3C5, GUCA1B, HMGB2, HMGB3, HSPA1B, ID4, KCNMA1, KRT10, MAST4, MBD2, NUCLEOLIN, PPP4C, PRKCSH, PTMA, PTMS, RANGAP1, RASSF8, RTN4, SLC29A1, SRRM2, TMSB10, TP53I13, TUBA1C, TUBB, TWIST1, TXNDC5

Column: oncotarget-07-5273-s003.xlsx-MG-63-Fusion_transcripts_identified_in_RNA-seq_data_of_osteosarcoma_cell_line_MG-63
Caption: filtering, varying from a few candidates to more than a hundred fusions per sample (**Supplementary Table S2**)
Genes (46): ARIH1, ARMC9, BGN, CALR, CAPNS1, CCN2, CCND1, CDHR2, CLIP4, DMPK, DNER, EIF5A, FUS, GAPDH, GLS, GNAS, HNRNPUL1, HSP90AB1, KCNMA1, LGALS1, LOXL1, MIF, MMP2, MROH1, MT2A, MTAP, NFIX, NUCLEOLIN, PLEC, PRKCSH, PTMS, RALY, RBM39, RBMS1, RPS18, RTN4, SCRIB, SLC25A6, SRRM2, TP53, TRIM28, TXNDC5, UBE2M, VAV1, VIM, WIZ

Column: oncotarget-07-5273-s003.xlsx-MG-63-Unnamed_3
Caption: filtering, varying from a few candidates to more than a hundred fusions per sample (**Supplementary Table S2**)
Genes (72): ADAMTS2, ADGRE1, ALDOA, AP1M1, ATN1, BNC2, CALR, CAPNS1, CCN2, COL1A1, COL1A2, COL3A1, COPS6, CSNK1E, CYB5R3, DAZAP1, DMPK, EEF1A1, EIF5A, ELL2, EPHB4, EXT1, FAM50A, FGF2, FGFRL1, FIP1L1, FTH1, FUS, GART, GLYR1, GNAS, GPR153, H2AZ2, HNRNPH1, HSPG2, KCTD12, LGMN, LZTS2, MED15, MIF, MT2A, NCOR2, NDRG3, NFIX, NOL12, NPM1, PARP10, PPP2CB, PRELID1, PRKCSH, PTMS, RPS15, SGCB, SNTB1, TBP, TCF21, THRAP3, TMED2, TMEM158, TNFSF13, TNRC18, TP53, TPM2, TRIOBP, TRIR, TXNDC5, TXNRD1, U2AF2, VAT1, VIM, YWHAB, YWHAZ

Column: oncotarget-07-5273-s003.xlsx-ZK-58-Fusion_transcripts_identified_in_RNA-seq_data_of_osteosarcoma_cell_line_ZK-58
Caption: filtering, varying from a few candidates to more than a hundred fusions per sample (**Supplementary Table S2**)
Genes (58): ACTB, ALDOA, ARMC9, ATN1, BPNT2, CADM1, CALR, CAPNS1, CCDC85C, CDHR2, COL11A2, COL1A1, COL1A2, CREBBP, DAZAP1, EDC4, EIF1, EIF5A, FAM50A, FTH1, FUS, GAPDH, GDPD5, GGNBP2, GLS, GNAS, GNB2, GSPT1, HUWE1, IBSP, IMPDH1, KDM2A, KPNB1, LZTS2, MAP3K4, NBPF15, NUCLEOLIN, PCBD2, PGRMC2, PRELID1, PTMA, PTMS, RALY, RBM39, RIMKLB, RPS2, SAV1, SIAE, SMAD2, SMAD6, SRRM2, THRAP3, TNRC18, TPI1, TRIM28, TRIM8, TUBB4B, ZMYND19

Column: oncotarget-07-5273-s003.xlsx-ZK-58-Unnamed_3
Caption: filtering, varying from a few candidates to more than a hundred fusions per sample (**Supplementary Table S2**)
Genes (74): ACTB, ASPNAT, ATP5F1B, BZW2, CALM1, CALR, CAPNS1, COPS6, DAZAP1, DMPK, EEF2, EIF5A, FAM50A, FBRS, FTH1, FUCA2, GAPDH, GGT7, GJA1, GNAS, GNB2, GTF3C3, GYPE, HMGB2, HNRNPA0, HNRNPA1, HNRNPA3, HSPA5, KCTD12, KRT10, LDHB, LTBP3, MAP2K3, MAP6, MAPK1, METRNL, MLLT1, MTCH1, MZF1, NICOL1, NUP62, PABPC1, PCBP2, PDIA4, PEA15, PKM, PPP2CB, PRMT8, PRR13, PTMS, RAB6A, RALY, RPS2, SLC6A8, SRRM2, SRSF9, SSBP3, TAOK2, TFAP4, TM9SF3, TMED2, TMEM158, TNRC18, TPI1, TUBB4B, TXNDC5, UBE2M, UBE2Q1, UBTF, VAT1, YWHAQ, YWHAZ, ZFHX3, ZMYM4

Column: oncotarget-07-5273-s003.xlsx-OSA-Fusion_transcripts_identified_in_RNA-seq_data_of_osteosarcoma_cell_line_OSA
Caption: filtering, varying from a few candidates to more than a hundred fusions per sample (**Supplementary Table S2**)
Genes (34): ADAM10, BPNT2, CADM1, CAPNS1, CTDSP2, DYNLL1, EIF1, EIF5A, FTH1, GNAS, HMGA2, IGF2, INS, KIF5A, LTA4H, LTBP3, MBD6, MIDN, MXD3, NCOR2, OS9, PAPSS2, PCCA, PHLDA1, PRKCSH, PSMD14, PTCH1, PTPRF, R3HDM2, RAB24, RAB7A, RBM19, SRRM2, UBAC2

Column: oncotarget-07-5273-s003.xlsx-OSA-Unnamed_3
Caption: filtering, varying from a few candidates to more than a hundred fusions per sample (**Supplementary Table S2**)
Genes (47): ABCG1, ABTB3, AGRN, ANKS1B, ATXN10, BHLHE40, CAPNS1, CSNK1D, DAZAP1, DOCK3, EIF1, FAM50A, FLNA, FTH1, GDI1, GGT7, GNAS, GNB2, GPC6, HDAC5, IPO5, KANK2, KRT10, LUM, MANF, MBD6, MLLT6, MTCH1, NFE2L1, NOTCH2, PDXK, PEA15, PHLDA1, PLAUR, POLG, PTMS, RPS6KA3, RTN4, SLC9D1, SRRM2, STK24, TMEM158, TNRC18, TPI1, TRIOBP, TUBB4B, TXNDC5

Column: oncotarget-07-5273-s003.xlsx-Saoas-2-Fusion_transcripts_identified_in_RNA-seq_data_of_osteosarcoma_cell_line_Saos-2
Caption: filtering, varying from a few candidates to more than a hundred fusions per sample (**Supplementary Table S2**)
Genes (25): ACTB, CALR, CBX4, COL5A1, DGKI, DTWD2, EIF5A, FAM50A, FTH1, FUS, GDI1, GGA2, GGT7, GNAS, GNB2, GSPT1, HNRNPUL1, MXD3, NT5DC2, P4HB, PRKCSH, RALY, SRRM2, TJP1, TNRC18

Column: oncotarget-07-5273-s003.xlsx-Saoas-2-Unnamed_3
Caption: filtering, varying from a few candidates to more than a hundred fusions per sample (**Supplementary Table S2**)
Genes (28): AGFG1, CADM1, CAND1, CAPNS1, CUL3, DAZAP1, DLX5, EGR1, EIF5A, FAM50A, FTH1, FUS, GAPDH, GGT7, GTF3C5, HNRNPD, HNRNPUL1, INPPL1, ITGA11, MMP2, NBR1, NFIX, SGCB, SIGLEC11, TNRC18, TWIST1, TXNDC5, UQCRH

Column: oncotarget-07-5273-s003.xlsx-MHM-Fusion_transcripts_identified_in_RNA-seq_data_of_osteosarcoma_cell_line_MHM
Caption: filtering, varying from a few candidates to more than a hundred fusions per sample (**Supplementary Table S2**)
Genes (9): CAND1, ELK3, FN1, NAV3, NCOR2, POLE, PPM1H, SFSWAP, TRHDE

Column: oncotarget-07-5273-s003.xlsx-MHM-Unnamed_3
Caption: filtering, varying from a few candidates to more than a hundred fusions per sample (**Supplementary Table S2**)
Genes (10): CDK17, COL1A1, EP400, HMGA2, KIF5A, LGR5, NAV3, PLAUR, PPM1H, TMEM132D
